Paper: PMC7217476
Source: Rummagene, which extracts columns of genes from supplementary tables. Genes are given as human symbols even where the study used another organism, and not in the table's order.

Column: pgen.1008728.s005.xlsx-Interaction_Supplemental_Table-Gene_Name; pgen.1008728.s004.xlsx-marginal_for_Anno-Gene_nm
Caption: SNP and lineage in addition to the first order effects of genotype and lineage (**S4 Table**)  Regression results for association between SNP by lineage interactions and TBscore, adjusted for HIV status.(XLSX)  Click here for additional data file
Genes (29): IL1B, IL12B, IL12RB1, MYD88, IL18, CXCL8, IFNGR2, IL12RB2, TLR6, IFNG, STAT1, TLR2, SLC11A1, IFNGR1, NOD2, TICAM1, IL1A, TICAM2, IL10, NOD1, IL4, SLC6A3, IL12A, TLR4, IL6, TIRAP, TLR9, TOLLIP, TLR1

Column: pgen.1008728.s005.xlsx-Sheet1-TICAM1
Genes (17): NOD1, STAT1, TICAM2, IL1B, TLR6, IL4, IL18, IL12RB1, TIRAP, TLR4, TLR2, IL12RB2, IL12B, SLC6A3, TICAM1, IL10, TLR9
